Paper: PMC9071081
Source: Rummagene, which extracts columns of genes from supplementary tables. Genes are given as human symbols even where the study used another organism, and not in the table's order.

Column: dmac002.nxml--Unnamed_0
Caption: of in vivo hPGCs from developing human embryos has revealed clear differences with hPGCLCs (**Table III**)  Transcription factors reported to be expressed in bona fide hPGCs and in vitro derived hPGCLCsSybirna et al. (2020)ALX4BNC1CDX1DLX5DMRT1GATA2/3/4IRX1IRX6KLF4LHX1MSX2RNF17RUNX3SOX15SOX17TTBX3TFAP2CTFCP2L1
Genes (22): TLX2, HOXB7, TBX2, RNF17, LHX2, HOXD9, ESX1, SIX1, NR2F2, EMX2, ALX4, DMRT1, KLF2, DMRTC2, HOXC4, PAX5, PAX8, BNC1, HOXC9, ZEB1, TBX5, HOXD3

Column: dmac002.nxml--Unnamed_1
Genes (16): RNF17, ESX1, PAX8, KLF2, HOXC4, ZEB1, DMRT1, IRX4, NR2F2, HOXD9, OSR2, TFCP2L1, HOXA2, EMX2, BNC1, ALX4

Column: dmac002.nxml--Functions_in_reproduction_based_on_Mouse_Genome_Informatics_MGI
Genes (26): HOXA2, BNC1, TFCP2L1, ALX4, TLX2, IRX4, TBX5, DMRTC2, LHX2, ESX1, DLX5, TBX3, HOXD9, HOXC9, EMX2, HOXD3, PAX8, TBX2, DMRT1, RNF17, PAX5, SIX1, CDX1, HOXB7, HOXC4, OSR2

Column: dmac002.nxml--Unnamed_3
Genes (15): IRX6, TCL1A, CDX1, RUNX3, SOX17, TFAP2C, NR2F2, KLF4, LHX1, TBXT, TBX3, TFCP2L1, IRX1, MSX2, SOX15

Column: dmac002.nxml--Unnamed_4
Genes (14): RUNX3, TFCP2L1, DLX5, KLF4, TFAP2C, TBX3, SOX15, TBXT, IRX1, CDX1, MSX2, TCL1A, SOX17, IRX6

Column: dmac002.nxml--Unnamed_5
Genes (18): CDX1, ALX4, SOX15, IRX6, TBX3, TFCP2L1, BNC1, RNF17, TFAP2C, TBXT, RUNX3, DMRT1, LHX1, KLF4, MSX2, IRX1, DLX5, SOX17
